Source: Rummagene, which extracts columns of genes from supplementary tables. Genes are given as human symbols even where the study used another organism, and not in the table's order.

Genes (10): OR12D2, MDH2, KDR, RPL19, EEF1G, C7, SERPINI1, PLP2, IGFBP6, TNS4
Column: ijmm-41-03-1377.nxml--Symbol
Caption: an SVM classifier for distinguishing between stage I and II lung squamous carcinoma samples (**Table IV**)  Top 10 genes with highest BC scoresPORCNWNT1WNT4CAV1CSNK2A1HSP90AA1YWHAGTP53SP1YWHAQ

Genes (10): TP53, WNT4, YWHAQ, CSNK2A1, HSP90AA1, PORCN, SP1, YWHAG, CAV1, WNT1
Column: ijmm-41-03-1377.nxml--Gene
Caption: an SVM classifier for distinguishing between stage I and II lung squamous carcinoma samples (**Table IV**)  Top 10 genes with highest BC scoresPORCNWNT1WNT4CAV1CSNK2A1HSP90AA1YWHAGTP53SP1YWHAQ

Paper: PMC5819923
